Gene lists read by software from the paper's tables and supplementary files (Rummagene). Names were converted to human gene symbols, whatever the organism studied; row order is not kept.

Genes (28): ACADS ADGRV1 AKT2 AP4E1 CACNA1B CACNA1H CACNA2D2 CYP2C19 DIAPH1 DOCK6 EIF2B3 ELP1 FAT4 GRM1 GYS1 HERC2 LAMA2 LARGE1 LRP2 NDUFA9 NSUN2 PCNT POLG RAI1 SDHD SLC19A3 SLC4A10 TMEM216
Column: mmc1.doc-0-Gene
Caption: Post mortem data of gene test (epiSEEK® triome, Courtagen, 2016) results for is available (**Appendix A**)  Appendix ASequence analysis of epilepsy-associated genes for case 1 (epiSEEK® triome, Courtagen, 2016)

Paper: PMC6348695
